Paper: PMC3914206
Gene lists read by software from the paper's tables and supplementary files (Rummagene). Names were converted to human gene symbols, whatever the organism studied; row order is not kept.

Column: mmc2.xls-KINOMEscan-Structure
Genes (344): AAK1 ABL2 ACVR1 ACVR1B ACVR2A ACVR2B ACVRL1 AKT1 AKT2 AKT3 ALK ANKK1 AURKA AURKB AURKC AXL BLK BMP2K BMPR1A BMPR1B BMPR2 BMX BRAF BRSK1 BRSK2 BTK CAMK1 CAMK1D CAMK1G CAMK2A CAMK2B CAMK2D CAMK2G CAMK4 CAMKK1 CAMKK2 CASK CDC42BPA CDC42BPB CDC42BPG CDK11A CDK11B CDK13 CDK14 CDK15 CDK16 CDK17 CDK18 CDK2 CDK3 CDK5 CDK7 CDK8 CDK9 CDKL1 CDKL2 CDKL3 CDKL5 CHEK1 CHEK2 CHUK CILK1 CIT CLK1 CLK2 CLK3 CLK4 COQ8A COQ8B CSF1R CSK CSNK1A1 CSNK1A1L CSNK1D CSNK1E CSNK1G1 CSNK1G2 CSNK1G3 CSNK2A1 CSNK2A2 DAPK1 DAPK2 DAPK3 DCLK1 DCLK2 DCLK3 DDR1 DDR2 DMPK DSTYK DYRK1A DYRK1B DYRK2 EGFR EIF2AK1 EIF2AK2 EPHA1 EPHA2 EPHA3 EPHA4 EPHA5 EPHA6 EPHA7 EPHA8 EPHB1 EPHB2 EPHB3 EPHB4 EPHB6 ERBB2 ERBB3 ERBB4 ERN1 FER FES FGFR1 FGFR2 FGFR3 FGFR4 FGR FLT1 FLT3 FLT4 FRK FYN GAK GRK1 GRK4 GRK7 GSK3A GSK3B HCK HIPK1 HIPK2 HIPK3 HIPK4 HUNK IGF1R IKBKB IKBKE INSR INSRR IRAK1 IRAK3 IRAK4 ITK KDR KIT LATS1 LATS2 LCK LIMK1 LIMK2 LRRK2 LTK LYN MAK MAP2K1 MAP2K2 MAP2K3 MAP2K4 MAP2K5 MAP2K6 MAP2K7 MAP3K1 MAP3K10 MAP3K11 MAP3K13 MAP3K15 MAP3K19 MAP3K2 MAP3K20 MAP3K3 MAP3K4 MAP3K5 MAP3K6 MAP3K9 MAP4K1 MAP4K2 MAP4K3 MAP4K4 MAP4K5 MAPK1 MAPK10 MAPK15 MAPK3 MAPK7 MAPK8 MAPK9 MAPKAPK2 MAPKAPK5 MARK1 MARK2 MARK3 MARK4 MAST1 MATK MELK MERTK MET MINK1 MKNK1 MKNK2 MST1 MST1R MTOR MUSK MYLK MYLK2 MYLK4 MYO3A MYO3B NEK1 NEK11 NEK2 NEK3 NEK4 NEK5 NEK6 NEK7 NEK9 NIM1K NLK NTRK1 NTRK2 NTRK3 NUAK1 NUAK2 OSR1 PAK1 PAK2 PAK3 PAK4 PAK5 PAK6 PDGFRA PDGFRB PDPK1 PHKG1 PHKG2 PI4KB PIK3C2B PIK3C2G PIK3CA PIK3CB PIK3CD PIK3CG PIM1 PIM2 PIM3 PIP4K2B PIP4K2C PIP5K1A PIP5K1C PKMYT1 PKN1 PKN2 PLK1 PLK2 PLK3 PLK4 PRKCD PRKCE PRKCH PRKCI PRKCQ PRKD1 PRKD2 PRKD3 PRKG1 PRKG2 PRKX PTK2 PTK2B PTK6 RAF1 RET RIOK1 RIOK2 RIOK3 RIPK1 RIPK2 RIPK4 ROCK1 ROCK2 ROS1 RPS6KB1 SBK1 SGK3 SIK2 SIK3 SLK SNRK SRC SRMS SRPK1 SRPK2 SRPK3 STK10 STK11 STK16 STK17A STK17B STK24 STK25 STK26 STK3 STK32A STK32B STK32C STK33 STK35 STK36 STK38L STK39 SYK TAOK1 TAOK2 TAOK3 TBK1 TEC TEK TESK1 TGFBR1 TGFBR2 TIE1 TLK1 TLK2 TNIK TNK1 TNK2 TNNI3K TRPM6 TSSK1B TTK TXK TYRO3 ULK1 ULK2 ULK3 VRK2 WEE1 WEE2 ZAP70

Column: mmc2.xls-KiNativ-Unnamed_0
Genes (97): AGK ARAF ATR AURKB BRAF CASK CDK10 CDK11A CDK14 CDK16 CDK17 CDK2 CDK5 CDK7 CDK9 CHEK1 CHEK2 CLK2 CSK CSNK1A1 DGKA EGFR EIF2AK2 EIF2AK3 EIF2AK4 ERN1 FER FES GCK GRK2 GSK3A GSK3B ILK IRAK1 IRAK3 IRAK4 LATS1 LATS2 LYN MAP2K3 MAP2K4 MAP2K6 MAP3K1 MAP3K11 MAP3K2 MAP3K20 MAP3K4 MAP3K5 MAP4K1 MAP4K5 MAPKAPK3 MARK2 MAST3 MASTL MET MST1 MST1R NEK1 NEK8 NEK9 NPR2 PAN3 PDK1 PI4KB PIK3C3 PIK3CB PIK3CG PIP4K2C PKD2 PKN1 PLK1 PRKDC PTK2 RIPK3 ROCK1 RPS6KB2 SGK3 SLK SMG1 SNRK SRC SRPK1 STK10 STK11 STK24 STK3 STK38L SYK TAOK2 TBK1 TEC TLK1 TLK2 TNK2 TP53RK ULK1 ULK3
